Gene lists read by software from the paper's tables and supplementary files (Rummagene). Names were converted to human gene symbols, whatever the organism studied; row order is not kept.

Genes (6): ATP8A2 DECR1 MTG1 SLC25A1 UGP2 WDTC1
Column: pone.0090832.s012.docx-0-Nucleotides
Caption: The data was recorded in MRM mode with the mass spectrometer conditions listed in **Table S2**  MRM mode with the mass spectrometer conditions for determination of nucleotides. (DOCX)  Click here for additional data file

Paper: PMC3954614
